Paper: PMC11261454
Source: Rummagene, which extracts columns of genes from supplementary tables. Genes are given as human symbols even where the study used another organism, and not in the table's order.

Column: main.nxml-Table_5-Unnamed_0
Genes (10): OCLN, MUC5AC, IL1B, MUC13, TLR4, JAM2, MUC2, CLDN5, VCAM1, CLDN3

Column: mmc1.docx-0-Gene_symbol
Genes (12): TLR4, JAM2, SDHA, MUC2, MUC13, GAPDH, OCLN, CLDN5, ACTB, VCAM1, CLDN3, YWHAZ

Column: mmc1.docx-1-Gene_symbol
Genes (19): ACTB, PHC1, HTR7, XCL1, PLEK, SMC2, YWHAZ, CCNB1, TSHZ2, WWTR1, SDHA, TOP2A, PSTPIP2, TOPAZ1, ANGPTL2, KITLG, FYB1, GAPDH, TBXAS1

Column: mmc1.docx-4-Gene_symbol
Genes (112): CRNN, SLC1A6, RIPK4, CRISP2, CYBB, SPRY4, MXRA8, SPI1, RHCE, RRM2, HTR7, CCNB2, NSMF, SRGAP1, SLC28A3, CDH19, LMO4, VSIG4, SMAD9, KCNA2, MEPE, TOP2A, FYB1, SLITRK2, SEMA5A, CAMK1D, RNF138, WWTR1, ATP8A2, KCNIP4, MC2R, PTN, SHANK2, MYL10, RBM20, SUSD3, PXDN, CCNA2, TNIP3, TRPM3, IRX6, KNL1, CSF2RB, FGL1, LYPD6, LEKR1, HTR6, MAP1B, CD99, CENPK, SAMD9L, GNAI1, ACTL9, TBXAS1, SPOCK3, GALR1, KITLG, PHC1, TSHZ2, PTPRC, SFXN5, MKI67, SMC2, PTPRF, USP18, XCL1, IGSF10, PLEK, RIMS1, GPR35, NPY5R, BPI, GPR132, CPA6, CYSLTR2, TECTB, KCNJ4, ANGPTL2, C3AR1, GLRA3, MMRN1, GNA14, POFUT3, TACC3, PIK3CD, MAL2, CLCC1, TMEM132B, SPTLC3, CTNNB1, C1QC, COL6A1, DDX4, HHIP, NIM1K, TTK, PSTPIP2, KIF20B, VTCN1, GRIA4, XCR1, SMPX, GJD2, TTC6, COL6A2, VWC2, OR12D2, TOPAZ1, B3GALT5, ADCYAP1, RASGRF2, ZNF831

Column: mmc1.docx-5-Gene_symbol
Genes (41): PTTG1, CACNA1D, GUCY2C, AQP11, PIGP, PPA1, TFRC, NMI, NR0B1, DHCR7, DHRS3, GALK1, SEC24A, FRMPD2, SRD5A2, STARD4, IL22RA1, DNAJC6, TMEM186, FMO3, HADHA, NTNG1, ACE2, EMB, LNX2, KCNJ16, MKI67, ARID3B, SLC16A1, SSTR1, ARRDC2, AXIN2, AGXT2, ACAA1, CLTRN, MANBA, SLC19A2, RHOU, LDHB, ADGRD1, ACAD10

Column: mmc1.docx-6-Unnamed_0
Genes (15): ANGPTL2, TOP2A, PHC1, PSTPIP2, SMC2, PLEK, CCNB1, HTR7, TBXAS1, TOPAZ1, TSHZ2, FYB1, XCL1, WWTR1, KITLG
